Paper: PMC7744760 (part 2 of 2)
Source: Rummagene, which extracts columns of genes from supplementary tables. Genes are given as human symbols even where the study used another organism, and not in the table's order.

Column: Data_Sheet_2.xlsx-Table_S7-Table_S7_Associated_Genes_with_CAD_using_GPA; Data_Sheet_2.xlsx-Table_S11-Table_S11_Genes_shared_by_CAD_and_CKD_with_GPA
Caption: pleiotropic effects and are associated with both the two diseases (Solovieff et al., 2013; **Supplementary Table 1**)  Click here for additional data file
Genes (501): ABCG8, ABI2, ACAD10, ACVR2A, ACYP1, ADAM15, ADAMTS7, AIDA, ALDH2, AMIGO3, AMT, ANAPC13, ANKRD50, ANKRD52, AP1M2, AP3D1, AP3M1, AP5B1, APEH, APOB, APOC1, APOC2, APOC4, APOE, APOF, ARHGEF19, ARHGEF26, ARL15, ARMC8, AS3MT, ATAD2B, ATG4D, ATP2B1, ATP5MC1, ATP6V0A1, ATP8B2, ATPAF2, ATXN2, AXL, AZGP1, B3GNT3, B3GNT8, B4GALT5, B9D2, BACE1, BACH1, BCAM, BCAP29, BCAR1, BCAS3, BCKDHA, BLM, BMAL1, BORCS7, BRAP, BROX, BSN, BSND, BTBD10, C12orf43, C19orf38, C2orf68, C6orf15, CAB39L, CABIN1, CALCOCO2, CAMK2G, CAMKV, CAMP, CARM1, CARS2, CASTOR1, CAVIN1, CBLC, CCDC157, CCDC167, CCDC85C, CCDC97, CCHCR1, CCR10, CDC25A, CDHR4, CDKN2A, CDKN2B, CDKN2D, CDSN, CELSR2, CENPA, CENPW, CEP120, CEP70, CFDP1, CH25H, CHST5, CHST6, CKS1B, CLPTM1, CNNM2, CNPY2, CNTNAP1, COASY, COG5, COL4A1, COL4A2, COQ10A, CPLANE2, CS, CSNK1G3, CTAGE1, CTRB1, CTRB2, CTSH, CUX2, CXCL12, CYP17A1, CYP20A1, CYP26C1, CYP2S1, CYP46A1, CYP4F11, CYP4F2, DAG1, DCST1, DCST2, DENND5A, DHX36, DHX58, DHX8, DISP1, DMAC2, DMPK, DNM2, DOCK6, DPH1, DRC3, DRG2, DUS4L, DYDC1, DYDC2, EDNRA, EFNA3, EFNA4, EHBP1, EHBP1L1, EIF2B2, EIF2B3, ELAPOR1, ELFN1, EML2, ENSA, EPHA2, ERP29, ESYT3, ETV4, EXOC6B, EXOSC5, EZH1, FAAP20, FAM117B, FAM177B, FAM194C, FAM89B, FBF1, FBXO42, FBXO46, FCHO1, FES, FGD5, FHL3, FHL5, FKBP1B, FLAD1, FLT1, FNDC3B, FTO, FURIN, GALK1, GALNT4, GATAD1, GGCX, GGT5, GHDC, GHSR, GIGYF2, GIP, GIPR, GJC3, GLP1R, GMPPB, GOSR2, GPR149, GPR22, GPX1, GUCY1A1, GUCY1B1, H2AZ2, H3-3B, HCRT, HDDC3, HHIPL1, HHIPL2, HIC1, HNF1A, HNRNPUL1, HSD17B1, HSPB9, ICA1L, IFIT2, IFIT3, IFT20, IGF2BP1, IGF2R, IL23A, IL6R, ILF3, ING1, INKA1, INPP5B, INSL3, IP6K1, IPO9, ITGB4, ITGB8, IZUMO4, JAK3, JCAD, KALRN, KANK2, KAT2A, KAT5, KCNE2, KCNH4, KCNJ13, KCNK5, KCNK7, KCNN3, KRI1, LDLR, LENEP, LIF, LIPA, LPA, LPL, LRP10, MACC1, MAD2L1, MAFK, MAN2A2, MAP1S, MAP3K11, MAPKAPK5, MAT1A, MAT2A, MFSD2B, MIA3, MIP, MLH3, MLX, MMP13, MMP3, MNT, MORF4L1, MORN1, MRAS, MRPL38, MRPL9, MRPS6, MSL2, MST1, MTAP, MUC21, MUC22, MYBPHL, MYH11, MYO15A, MYOZ2, N4BP2L2, NAA25, NAGLU, NBEAL1, NDE1, NDST2, NECTIN2, NEK8, NEK9, NICN1, NKIRAS2, NME9, NOA1, NR2C2, NT5C2, OASL, OAZ3, OBP2B, OR10H1, OR10H4, OR10H5, OR2L8, OR2W3, ORC4, OSM, OVCA2, OVOL1, PAN2, PBXIP1, PCCB, PCNX3, PCSK9, PDE8A, PDGFD, PDS5B, PEX1, PFN4, PGF, PHACTR1, PHB1, PHETA1, PHF11, PLCG1, PLEKHA1, PLEKHH2, PLEKHH3, PLG, PLPP3, PMVK, POC1B, POC1B-GALNT4, POLR2B, PPIA, PPIH, PPM1D, PPP2R3A, PRC1, PREX1, PROCA1, PROCR, PRTG, PRXL2A, PSMC3IP, PSMG3, PSORS1C1, PSORS1C2, PSRC1, PSTPIP1, PTPN11, PYGO2, QPCTL, QTRT1, RAB34, RAB5C, RAI1, RAMP2, RAPH1, RASGRF1, RBM23, RCCD1, RELA, REST, RETREG3, RHOA, RNASEH2C, RNF123, RNF181, RNF214, RNF215, RNF41, RORC, RPL13, RPL6, RPRML, RRP1B, RSPH6A, RTN4RL1, SAYSD1, SBF2, SCARB1, SCUBE2, SEC61A1, SETDB2, SF3A1, SF3A3, SFTPB, SFXN2, SGSM2, SH2B3, SH2D4B, SH2D6, SHC1, SHE, SHISA4, SIPA1, SIX5, SKI, SLC22A1, SLC22A2, SLC22A3, SLC2A12, SLC39A5, SLC44A2, SLK, SMARCA4, SMARCC2, SMG6, SNF8, SNRPD2, SORT1, SPC24, SPECC1L, SREBF1, SRR, ST3GAL4, STAG1, STAT2, STAT3, STAT5B, SUMO4, SUSD2, SWAP70, TAB2, TAF1A, TBC1D10A, TBC1D12, TBPL1, TCF19, TCF21, TCTA, TDRD10, TDRKH, TENT5A, TGFB1, TIMELESS, TIMM29, TIMP3, TLCD1, TMED1, TMED10, TMEM116, TMEM150A, TMEM170A, TMEM184A, TMEM41B, TMEM91, TNS1, TOM1L2, TOMM40, TOP1, TP53I3, TRAF4, TRAFD1, TRAIP, TRIB1, TRIM4, TRIM47, TRIM65, TSEN15, TSPAN14, TSR1, TTLL6, TUBG1, TUBG2, UBA7, UBC, UBE2Q1, UBE2Z, UBXN2A, UFL1, UNC13A, UNC13D, UNC45A, UNK, USP10, USP39, USP53, UTP11, VAMP5, VAMP8, VCL, VPS25, WBP2, WDCP, WDR12, WNK4, WNT3, WNT9B, YBX1, YIPF2, ZBTB7B, ZC2HC1C, ZC3HC1, ZEB2, ZFP1, ZHX3, ZKSCAN1, ZMIZ2, ZNF3, ZNF385C, ZNF589, ZNF652, ZNF827, ZNRD2, ZSCAN21

Column: Data_Sheet_2.xlsx-Table_S8-Table_S8_Associated_Genes_with_CKD_using_GPA
Caption: pleiotropic effects and are associated with both the two diseases (Solovieff et al., 2013; **Supplementary Table 1**)  Click here for additional data file
Genes (1377): ABCA4, ABCC2, ABCF3, ABCG4, ABCG8, ABHD16A, ABI2, ABI3, ACAD10, ACOX1, ACP2, ACSM2A, ACSM5, ACSS2, ACTN1, ACVR2A, ACYP1, ACYP2, ADAM15, ADAMTS7, ADARB1, ADK, ADM, ADRA2B, AFF4, AFG2B, AFM, AFP, AGAP5, AGBL2, AGER, AGPAT1, AHCY, AHCYL1, AHR, AIDA, AIF1, AKR1A1, AKT2, ALDH2, ALG3, ALKBH5, ALMS1, AMH, AMIGO1, AMIGO3, AMT, ANAPC13, ANKRD50, ANKRD52, AP1G1, AP1M2, AP2M1, AP3D1, AP3M1, AP3S1, AP5B1, APEH, APH1B, APOB, APOC1, APOC2, APOC4, APOE, APOF, APOM, ARCN1, ARFGAP2, ARHGAP12, ARHGAP9, ARHGEF10L, ARHGEF19, ARHGEF26, ARID4B, ARL15, ARL4D, ARMC8, ARMC9, ARMS2, AS3MT, ASAP3, ASH1L, ASTL, ASTN2, ATAD2B, ATF6B, ATG12, ATG4D, ATG7, ATOH7, ATP11A, ATP12A, ATP23, ATP2B1, ATP5MC1, ATP6V0A1, ATP6V1G1, ATP6V1G2, ATP8B2, ATPAF2, ATRIP, ATXN1, ATXN1L, ATXN2, ATXN7, ATXN7L2, AXL, AZGP1, B3GALNT2, B3GNT3, B3GNT8, B4GALNT2, B4GALT5, B9D2, BACE1, BACH1, BAG6, BAIAP3, BAK1, BCAM, BCAP29, BCAR1, BCAS2, BCAS3, BCKDHA, BCL3, BHLHE23, BICDL2, BLM, BLVRB, BMAL1, BORCS7, BRAP, BROX, BSN, BSND, BTBD10, BTN2A2, BTN3A1, BTN3A2, BTNL2, C12orf43, C14orf119, C14orf93, C19orf38, C19orf47, C1QTNF4, C1orf105, C1orf21, C1orf50, C2, C20orf141, C2CD2L, C2CD4D, C2orf68, C2orf78, C3orf22, C3orf49, C4BPA, C4BPB, C4orf17, C4orf51, C6orf15, C6orf47, C9, CA11, CAB39L, CABIN1, CALCOCO2, CALML6, CAMK2G, CAMK2N2, CAMKMT, CAMKV, CAMP, CARM1, CARMIL1, CARS2, CASR, CASTOR1, CASZ1, CAVIN1, CBL, CBLC, CBLN4, CCDC121, CCDC154, CCDC157, CCDC158, CCDC167, CCDC30, CCDC51, CCDC85C, CCDC92, CCDC97, CCHCR1, CCND1, CCNI2, CCR10, CCT7, CD86, CDC25A, CDH24, CDHR4, CDK12, CDK17, CDKN2A, CDKN2B, CDKN2D, CDO1, CDR2, CDSN, CELF1, CELSR2, CENPA, CENPW, CEP120, CEP164, CEP170, CEP63, CEP70, CEP89, CERS2, CFB, CFDP1, CFL1, CH25H, CHAC1, CHCHD1, CHST13, CHST5, CHST6, CIMIP5, CIMIP6, CKS1B, CLCN7, CLDN6, CLDN9, CLDND1, CLIC1, CLK2, CLPTM1, CNIH3, CNNM1, CNNM2, CNPY2, CNTNAP1, COASY, COG5, COL17A1, COL4A1, COL4A2, COL6A3, COL7A1, COMMD4, COPB1, COQ10A, CORO1C, COX15, COXFA4L3, CPLANE2, CPN1, CPNE7, CPS1, CPXM1, CRISPLD2, CS, CSNK1G3, CSNK2B, CSPG5, CSTA, CSTPP1, CTAGE1, CTCFL, CTDSP2, CTDSPL, CTRB1, CTRB2, CTSH, CTSK, CTSW, CUTC, CUX2, CXCL12, CYB561D1, CYP17A1, CYP20A1, CYP26A1, CYP26C1, CYP2S1, CYP46A1, CYP4F11, CYP4F2, CYRIA, DAB2, DAG1, DAO, DBN1, DCAF12, DCDC1, DCST1, DCST2, DCUN1D4, DDAH2, DDB2, DDX39A, DDX39B, DEGS2, DENND1B, DENND2C, DENND3, DENND5A, DES, DHODH, DHRS11, DHX30, DHX36, DHX38, DHX58, DHX8, DIDO1, DIP2C, DISP1, DLEC1, DLL1, DLL4, DMAC2, DMBT1, DMPK, DMWD, DNAJB1, DNAL4, DNM2, DNMBP, DOCK6, DOT1L, DPAGT1, DPH1, DPM3, DRC12, DRC3, DRG2, DUOX1, DUOXA2, DUS4L, DUSP11, DUSP2, DUSP6, DVL3, DYDC1, DYDC2, DYNC2LI1, DYNLRB1, ECE2, ECPAS, EDEM2, EDNRA, EED, EFEMP2, EFNA1, EFNA3, EFNA4, EGFL8, EGR4, EHBP1, EHBP1L1, EHMT2, EIF2B2, EIF2B3, EIF2B4, EIF2B5, EIF3B, ELAPOR1, ELFN1, ELMO1, ELOVL7, EMILIN3, EML2, EML6, ENPP3, ENSA, ENTPD7, ENTREP3, EPHA2, ERBB2, ERG, ERMAP, ERP29, ESYT3, ETS1, ETV4, EVI2A, EVI2B, EVL, EVX2, EXD1, EXOC6, EXOC6B, EXOG, EXOSC5, EZH1, F12, F2R, F2RL1, FAAP20, FAAP24, FAM117B, FAM120B, FAM13A, FAM162A, FAM177B, FAM180B, FAM194C, FAM20C, FAM47E, FAM89B, FARSA, FBF1, FBXL17, FBXL20, FBXO22, FBXO41, FBXO42, FBXO45, FBXO46, FBXW12, FCHO1, FDPS, FES, FGD5, FGF14, FGF21, FGF5, FHL3, FHL5, FIBP, FKBP1B, FKBP9, FKBPL, FLAD1, FLT1, FLYWCH1, FNBP4, FNDC3B, FNDC4, FOLH1, FOXM1, FRMD3, FRRS1, FTMT, FTO, FURIN, FUT1, FUT2, FXN, FYB1, GAB2, GABBR1, GABBR2, GADL1, GALK1, GALNT4, GATAD1, GATM, GBA1, GCKR, GDF9, GGCX, GGNBP2, GGPS1, GGT5, GGT7, GHDC, GHSR, GIGYF2, GIP, GIPC1, GIPR, GJC2, GJC3, GLI1, GLP1R, GLS2, GMPPB, GMPR, GNA14, GNB1, GNGT2, GNPTG, GOSR2, GOT1, GP2, GPANK1, GPAT2, GPN1, GPR139, GPR149, GPR15, GPR153, GPR161, GPR22, GPR4, GPR61, GPSM3, GPX1, GRB7, GRK6, GSDMB, GSS, GTPBP1, GTPBP4, GUCY1A1, GUCY1B1, H2AX, H2AZ2, H3-3B, H3C8, H4C8, HCFC1R1, HCN3, HCRT, HDAC7, HDDC3, HELLS, HERC3, HERC5, HHIPL1, HHIPL2, HIC1, HINFP, HIPK4, HLA-C, HLA-DRA, HLA-DRB5, HLA-F, HLA-G, HMBS, HMGCLL1, HNF1A, HNRNPR, HNRNPUL1, HOXC10, HOXC11, HOXC4, HOXC5, HOXC6, HOXC8, HOXC9, HOXD1, HOXD10, HOXD11, HOXD12, HOXD13, HOXD3, HOXD4, HOXD8, HOXD9, HP, HPSE2, HRH1, HSD17B1, HSD17B13, HSF2BP, HSPA1A, HSPA1B, HSPA1L, HSPA4, HSPB9, HTR1D, HTR2B, HTRA1, HYOU1, IBA57, ICA1L, IDI1, IDI2, IFI30, IFIT2, IFIT3, IFT172, IFT20, IFT74, IGF2BP1, IGF2R, IGFBP5, IGFBP7, IKZF3, IL18R1, IL18RAP, IL23A, IL32, IL6R, ILDR1, ILF3, IMP3, ING1, ING3, INHBC, INHBE, INKA1, INO80, INPP4B, INPP5B, INPP5K, INSL3, INTS10, IP6K1, IPO9, IQGAP2, IRF3, ISCU, IST1, ITCH, ITGB4, ITGB8, ITSN2, IZUMO1, IZUMO4, JAK3, JCAD, JOSD1, JSRP1, KALRN, KANK2, KAT2A, KAT5, KBTBD4, KCNE2, KCNH4, KCNJ13, KCNK10, KCNK5, KCNK7, KCNN3, KIDINS220, KIF3A, KIF5B, KLHDC10, KLHDC7A, KLHL24, KLHL29, KLHL36, KPNA1, KREMEN2, KRI1, KRTCAP2, KRTCAP3, L3MBTL3, LACTB, LAMC1, LARP4B, LDLR, LDLRAD2, LEAP2, LENEP, LFNG, LIF, LINGO1, LINGO4, LIPA, LIPJ, LMAN2, LMOD2, LNPK, LOXL4, LPA, LPIN3, LPL, LRCH1, LRG1, LRP1, LRP10, LRP2, LRRC19, LRRC3C, LSM14B, LSM2, LSM4, LST1, LTA, LTB, LTBP3, LUZP1, LY6G5B, LY6G5C, LY6G6C, LY6G6D, LY6G6F, MACC1, MACROH2A1, MAD2L1, MADD, MAFK, MAMSTR, MAN2A2, MAN2C1, MAP1LC3A, MAP1S, MAP3K11, MAP4, MAPKAPK5, MARVELD3, MAT1A, MAT2A, MBNL1, MCAM, MCCD1, MCL1, MCM7, MCU, MED1, MFNG, MFSD2B, MIA3, MICA, MIEN1, MIP, MIPOL1, MITF, MIX23, MLH3, MLIP, MLX, MMAA, MMP13, MMP14, MMP15, MMP24, MMP25, MMP3, MNT, MOB3A, MOG, MORF4L1, MORN1, MPIG6B, MPPED2, MPV17L2, MRAS, MRM1, MRPL38, MRPL52, MRPL9, MRPS30, MRPS6, MSH5, MSL2, MST1, MST1R, MSTO1, MSX2, MTAP, MTCH2, MTF1, MTTP, MTX1, MTX2, MUC1, MUC21, MUC22, MUCL3, MUS81, MXD3, MYBPC3, MYBPHL, MYH11, MYH7B, MYL2, MYL6B, MYO15A, MYO19, MYOF, MYOZ1, MYOZ2, MYPN, MYT1, N4BP2L2, NAA25, NADK, NAGLU, NAP1L5, NARS2, NASP, NAT8, NBEAL1, NCOA6, NCR3, NDE1, NDST2, NDUFS3, NEB, NECTIN2, NEFH, NEIL1, NEK8, NEK9, NEU1, NEUROD2, NFKBIL1, NHERF4, NICN1, NIPSNAP1, NKIRAS2, NKX2-6, NLRX1, NME6, NME9, NOA1, NOC3L, NOTCH4, NOTO, NPTXR, NPY, NR1H3, NR2C2, NRBP1, NRF1, NRG1, NRG4, NRIP3, NSD1, NSMCE4A, NT5C2, NTN5, NUDT19, NUP160, OASL, OAZ3, OBP2B, OIT3, OPA3, OR10H1, OR10H4, OR10H5, OR11L1, OR14A16, OR2K2, OR2L13, OR2L8, OR2T8, OR2W3, OR2Y1, OR4A47, OR4A5, OR4B1, OR4C3, OR4C46, OR4S1, OR4X1, OR4X2, OR5K1, OR5K2, ORC4, ORMDL3, OSM, OTX1, OVCA2, OVOL1, PABIR1, PACSIN3, PALMD, PAN2, PAQR4, PARP9, PBX2, PBXIP1, PCCB, PCK1, PCMTD2, PCNX1, PCNX3, PCSK9, PDE3B, PDE4C, PDE8A, PDGFC, PDGFD, PDILT, PDLIM7, PDP1, PDS5B, PDSS2, PEMT, PEX1, PFKFB2, PFKFB4, PFN3, PFN4, PGAP3, PGF, PGPEP1, PHACTR1, PHB1, PHETA1, PHF11, PHLPP2, PHOSPHO1, PIF1, PIGU, PIGW, PIGY, PIP5K1B, PKLR, PKMYT1, PKN1, PLAA, PLAU, PLCD1, PLCG1, PLD3, PLEKHA1, PLEKHH2, PLEKHH3, PLEKHJ1, PLEKHO2, PLG, PLIN4, PLIN5, PLPP3, PLXNB1, PLXND1, PMFBP1, PMVK, PNMT, POC1B, POC1B-GALNT4, POFUT2, POFUT4, POLR2B, POU5F1, PPARGC1A, PPIA, PPIH, PPIL4, PPM1B, PPM1D, PPM1G, PPP1R1B, PPP2R3A, PPT2, PRADC1, PRC1, PRDM8, PRELID1, PREPL, PREX1, PRKACB, PRKACG, PRKAG2, PRMT5, PROCA1, PROCR, PRR7, PRRC2A, PRRT1, PRSS3, PRTG, PRX, PRXL2A, PSMA1, PSMA5, PSMA7, PSMB11, PSMB5, PSMC3, PSMC3IP, PSMD1, PSMD6, PSMG3, PSORS1C1, PSORS1C2, PSRC1, PSTPIP1, PTCH1, PTCH2, PTGER1, PTGS2, PTPMT1, PTPN11, PTPN21, PTPN9, PTPRA, PTPRJ, PURB, PYGO2, QKI, QPCTL, QTRT1, RAB24, RAB34, RAB5C, RAB8B, RAI1, RAMP2, RAN, RANBP3L, RAPH1, RAPSN, RASGRF1, RASIP1, RBM23, RBMS2, RBPMS2, RCCD1, RELA, REM2, RERG, REST, RETREG3, RGS14, RHOA, RHPN2, RNASEH2C, RNF112, RNF123, RNF168, RNF181, RNF214, RNF215, RNF26, RNF41, RNF5, RNLS, ROCK2, RORC, RP1, RP9, RPL13, RPL23A, RPL6, RPRML, RPS27L, RRAS2, RRP1B, RSPH6A, RTN4RL1, RUSC1, S100A10, S100A11, SAPCD1, SART3, SAYSD1, SBF2, SCAF1, SCAMP3, SCARB1, SCARB2, SCN5A, SCUBE2, SCYL1, SDCCAG8, SDF2, SEBOX, SEC14L2, SEC24C, SEC61A1, SECISBP2L, SELPLG, SEMA6B, SERTAD1, SERTAD2, SERTAD3, SETDB1, SETDB2, SF3A1, SF3A2, SF3A3, SFTPB, SFXN2, SGSM2, SH2B3, SH2D4B, SH2D6, SH3BP4, SHC1, SHE, SHF, SHISA4, SHISA5, SHROOM1, SHROOM3, SIN3A, SIPA1, SIX5, SKI, SKIC2, SKP2, SLC10A7, SLC17A9, SLC22A1, SLC22A2, SLC22A3, SLC25A29, SLC25A47, SLC28A2, SLC2A12, SLC30A4, SLC34A1, SLC35E2B, SLC39A13, SLC39A5, SLC39A8, SLC3A1, SLC44A2, SLC44A4, SLC45A4, SLC47A1, SLC48A1, SLC4A1AP, SLC50A1, SLC66A3, SLC7A9, SLC9A2, SLC9A4, SLK, SLX9, SMAD1, SMARCA4, SMARCC1, SMARCC2, SMCO1, SMG6, SMO, SMUG1, SMYD5, SNF8, SNRPD2, SNUPN, SNX11, SNX17, SNX32, SNX33, SOBP, SORL1, SORT1, SOWAHA, SOX4, SOX6, SPATA31H1, SPATA7, SPC24, SPECC1L, SPEG, SPI1, SPIN1, SPINK8, SPRYD4, SPTBN1, SQOR, SREBF1, SRR, SS18L1, SSH1, ST3GAL4, STAC2, STAG1, STAMBP, STARD3, STARD7, STAT2, STAT3, STAT5B, STBD1, STC1, STK35, STKLD1, STN1, STX2, SUMO4, SUN2, SUPT3H, SUPT6H, SUPT7L, SURF1, SUSD2, SVBP, SWAP70, SYMPK, SYNPO2L, SYPL2, SYT1, TAB2, TACC2, TAF1A, TAF4, TAFA2, TAT, TBC1D10A, TBC1D12, TBC1D3B, TBCE, TBPL1, TBX2, TBX4, TBXAS1, TCAP, TCEA3, TCF19, TCF21, TCHHL1, TCTA, TDRD10, TDRD12, TDRKH, TEAD4, TECR, TENT5A, TFAP2B, TFAP2D, TFCP2L1, TFDP2, TGFB1, TGFBR2, THADA, THBS3, THEM4, THEM5, THOC5, THOC6, THOC7, TIAM1, TIMELESS, TIMM29, TIMP3, TINAG, TLCD1, TMED1, TMED10, TMEM116, TMEM119, TMEM127, TMEM150A, TMEM170A, TMEM184A, TMEM184C, TMEM239, TMEM266, TMEM41B, TMEM50B, TMEM52, TMEM61, TMEM69, TMEM91, TMEM97, TNF, TNFAIP1, TNFRSF12A, TNFSF10, TNP1, TNPO3, TNS1, TOM1L2, TOMM40, TOP1, TOX3, TP53I3, TP53INP2, TPP2, TPRKB, TRAF4, TRAFD1, TRAIP, TREX1, TRIB1, TRIB2, TRIM32, TRIM4, TRIM46, TRIM47, TRIM58, TRIM64C, TRIM65, TRPC4AP, TSBP1, TSEN15, TSPAN12, TSPAN14, TSPAN3, TSPAN33, TSPAN9, TSPYL6, TSR1, TTLL6, TUBG1, TUBG2, TXNRD3, UBA7, UBAP2, UBC, UBE2H, UBE2Q1, UBE2Q2, UBE2R2, UBE2Z, UBXN2A, UCN2, UFL1, UMOD, UNC13A, UNC13D, UNC45A, UNCX, UNK, UQCC4, UQCRC1, UQCRQ, UROC1, USP10, USP38, USP39, USP4, USP53, UTP11, VAMP5, VAMP8, VARS1, VASP, VCL, VDR, VEGFA, VILL, VMA12, VPS16, VPS25, VWA5B2, VWA7, WAC, WARS1, WASL, WBP2, WDCP, WDPCP, WDR12, WDR25, WDR37, WDR5B, WDR72, WEE1, WNK4, WNT3, WNT9B, YBX1, YIPF2, YOD1, YY1, ZBP1, ZBTB12, ZBTB38, ZBTB7B, ZC2HC1C, ZC3HC1, ZCCHC10, ZEB2, ZFP1, ZFP36L2, ZFP57, ZHX3, ZKSCAN1, ZMIZ2, ZNF205, ZNF3, ZNF385C, ZNF397, ZNF436, ZNF512, ZNF513, ZNF572, ZNF589, ZNF652, ZNF664, ZNF676, ZNF729, ZNF827, ZNRD2, ZPBP2, ZSCAN21, ZSCAN30

Column: Data_Sheet_2.xlsx-Table_S9-Table_S9_Genes_shared_by_CAD_and_CKD_with_MAGMA
Caption: pleiotropic effects and are associated with both the two diseases (Solovieff et al., 2013; **Supplementary Table 1**)  Click here for additional data file
Genes (70): ADAM15, ADAMTS7, AP3D1, AP5B1, ARHGEF26, ATXN2, BCAS3, CAMK2G, CDC25A, CELSR2, CHCHD1, CUX2, CYP26A1, CYP26C1, DCST1, DCST2, DHX36, DOT1L, EFNA1, EFNA3, EFNA4, EHBP1, EHBP1L1, FAM89B, FLAD1, FNDC3B, FTO, GHSR, GIPR, GLS2, GPR149, HOXC4, KAT5, KCNK7, LENEP, LRP10, MAP3K11, MIP, MYBPHL, NDST2, OVOL1, PCNX3, PHB1, PHETA1, PLAU, PLEKHJ1, POFUT4, PSRC1, PTPRJ, RAI1, RELA, RNASEH2C, SBF2, SH2B3, SH2D4B, SIPA1, SLC22A1, SLC22A2, SLC22A3, SLK, SORT1, SPRYD4, STN1, TCF21, TSPAN14, USP10, VCL, ZBTB7B, ZNF652, ZNRD2

Column: Data_Sheet_2.xlsx-Table_S10-Table_S10_Genes_shared_by_CAD_and_CKD_with_cFDR
Caption: pleiotropic effects and are associated with both the two diseases (Solovieff et al., 2013; **Supplementary Table 1**)  Click here for additional data file
Genes (166): ACSS2, ADAM15, ADAMTS7, AP3D1, AP5B1, APOF, ARHGEF19, ARHGEF26, ARMS2, ATPAF2, ATXN2, BCAS3, BRAP, CAMK2G, CAMP, CCDC92, CCR10, CDC25A, CDSN, CELSR2, CHCHD1, CKS1B, CNTNAP1, COASY, CPLANE2, CUX2, CXCL12, CYP26A1, CYP26C1, DCST1, DCST2, DHX36, DOT1L, DPM3, DRC3, DYDC1, DYDC2, EFNA1, EFNA3, EFNA4, EHBP1, EHBP1L1, EML2, ENTREP3, EZH1, FAM89B, FBXO46, FLAD1, FNDC3B, FTO, GAB2, GBA1, GGT7, GHSR, GIGYF2, GIPR, GLS2, GOSR2, GPR149, HLA-C, HOXC4, HOXC5, HOXC6, HSD17B1, HTRA1, IGF2R, IL23A, IZUMO4, KAT5, KCNJ13, KCNK7, KLHL29, KRTCAP2, LENEP, LPA, LPIN3, LRP10, LTBP3, MAP3K11, MIP, MLX, MNT, MOB3A, MORF4L1, MRPL52, MUC1, MUC21, MUC22, MYBPHL, NDST2, OIT3, OR11L1, OR14A16, OR4B1, OVOL1, PBXIP1, PCNX3, PHB1, PHETA1, PLAU, PLCG1, PLEKHH3, PLEKHJ1, POFUT2, POFUT4, PRXL2A, PSMC3IP, PSORS1C1, PSORS1C2, PSRC1, PTPRJ, PYGO2, QPCTL, RAI1, RASGRF1, RBM23, RBMS2, RELA, REM2, RETREG3, RNASEH2C, RPRML, RRP1B, SBF2, SCAMP3, SCUBE2, SEC24C, SF3A2, SH2B3, SH2D4B, SHC1, SIPA1, SIX5, SLC22A1, SLC22A2, SLC22A3, SLC28A2, SLC50A1, SLK, SNF8, SNRPD2, SNX32, SORT1, SPRYD4, SREBF1, STAT2, STN1, SWAP70, TBPL1, TCF21, TIMELESS, TOM1L2, TRIB1, TRIM46, TRIM64C, TSPAN14, TUBG1, TUBG2, USP10, VCL, WNT9B, ZBTB7B, ZHX3, ZNF652, ZNF676, ZNRD2

Column: Data_Sheet_2.xlsx-Table_S12-Table_S12_Genes_shared_by_CAD_and_CKD_with_both_cFDR_and_GPA
Caption: pleiotropic effects and are associated with both the two diseases (Solovieff et al., 2013; **Supplementary Table 1**)  Click here for additional data file
Genes (119): ADAM15, ADAMTS7, AP3D1, AP5B1, APOF, ARHGEF19, ARHGEF26, ATPAF2, ATXN2, BCAS3, BRAP, CAMK2G, CAMP, CCR10, CDC25A, CDSN, CELSR2, CKS1B, CNTNAP1, COASY, CPLANE2, CUX2, CXCL12, CYP26C1, DCST1, DCST2, DHX36, DRC3, DYDC1, DYDC2, EFNA3, EFNA4, EHBP1, EHBP1L1, EML2, EZH1, FAM89B, FBXO46, FLAD1, FNDC3B, FTO, GHSR, GIGYF2, GIPR, GOSR2, GPR149, HSD17B1, IGF2R, IL23A, IZUMO4, KAT5, KCNJ13, KCNK7, LENEP, LPA, LRP10, MAP3K11, MIP, MLX, MNT, MORF4L1, MUC21, MUC22, MYBPHL, NDST2, OVOL1, PBXIP1, PCNX3, PHB1, PHETA1, PLCG1, PLEKHH3, PRXL2A, PSMC3IP, PSORS1C1, PSORS1C2, PSRC1, PYGO2, QPCTL, RAI1, RASGRF1, RBM23, RELA, RETREG3, RNASEH2C, RPRML, RRP1B, SBF2, SCUBE2, SH2B3, SH2D4B, SHC1, SIPA1, SIX5, SLC22A1, SLC22A2, SLC22A3, SLK, SNF8, SNRPD2, SORT1, SREBF1, STAT2, SWAP70, TBPL1, TCF21, TIMELESS, TOM1L2, TRIB1, TSPAN14, TUBG1, TUBG2, USP10, VCL, WNT9B, ZBTB7B, ZHX3, ZNF652, ZNRD2

Column: Data_Sheet_2.xlsx-Table_S13-Table_S13_Genes_shared_by_CAD_and_CKD_with_MAGMA_from_UK-Biobank
Caption: pleiotropic effects and are associated with both the two diseases (Solovieff et al., 2013; **Supplementary Table 1**)  Click here for additional data file
Genes (178): ABCG4, ABHD16A, ABI3, ADAMTS7, ADM, AGER, AGPAT1, AHCY, AIF1, AMH, AP1G1, AP3D1, AP5B1, APOM, ARHGAP9, ARHGEF26, ATF6B, ATP6V1G2, ATXN1L, ATXN2, ATXN7, BAG6, BTNL2, C2, C2CD2L, C2CD4D, C6orf47, CCDC121, CELSR2, CFB, CFL1, CHAC1, CLIC1, CPLANE2, CSNK2B, CUX2, DCUN1D4, DDAH2, DDX39B, DENND2C, DHX36, DLL4, DOT1L, DPAGT1, EGFL8, EHBP1, EHBP1L1, EHMT2, EML6, ERBB2, ERMP1, ETS1, EXD1, FAM89B, FKBPL, FNDC3B, GADL1, GGT7, GLI1, GMPR, GNGT2, GPANK1, GPN1, GPR149, GPSM3, GRB7, GRK6, GSDMB, H2AX, HINFP, HLA-DRA, HLA-DRB5, HMBS, HOXC10, HOXC4, HOXC5, HOXC9, HSPA1A, HSPA1B, HSPA1L, HTRA1, HYOU1, IKZF3, INHBC, INHBE, INO80, JSRP1, KAT5, KCNK7, LEAP2, LRP10, LRRC3C, LSM2, LST1, LTA, LTB, LTBP3, LY6G5B, LY6G5C, LY6G6C, LY6G6D, LY6G6F, MAP3K11, MCCD1, MIEN1, MOG, MPIG6B, MSH5, MUS81, MYBPHL, MYT1, NCOA6, NCR3, NEU1, NFKBIL1, NLRX1, NOTCH4, OTX1, OVOL1, PARP9, PBX2, PCK1, PCNX3, PHB1, PHETA1, PHOSPHO1, PLEKHJ1, PPT2, PRDM8, PRMT5, PRRC2A, PRRT1, PSMD6, PSRC1, RAI1, RELA, RHOV, RNASEH2C, RNF5, SAPCD1, SBF2, SCAF1, SCYL1, SF3A2, SH2B3, SIPA1, SKIC2, SLC22A1, SLC22A2, SLC22A3, SLC25A29, SLC25A47, SLC44A4, SLC4A1AP, SNX32, SPATA31H1, SUPT7L, SYPL2, TCF21, THEM4, THEM5, TNF, TP53INP2, TSBP1, TSPAN9, VARS1, VPS18, VWA7, WAC, WARS1, WDPCP, YY1, ZBTB12, ZFP57, ZNF512, ZNF652, ZNRD2, ZPBP2

Column: Data_Sheet_2.xlsx-Table_S14-Table_S14_Genes_shared_by_CAD_and_CKD_with_cFDR_from_UK-Biobank
Caption: pleiotropic effects and are associated with both the two diseases (Solovieff et al., 2013; **Supplementary Table 1**)  Click here for additional data file
Genes (363): ABCG4, ABHD16A, ABI3, ACAD10, ACSS2, ADAMTS7, ADARB1, ADM, AFF4, AGER, AGPAT1, AHCY, AIF1, AMH, AMIGO1, AMPD1, AMZ2, ANGPTL2, ANO1, AP1G1, AP3D1, AP5B1, APOM, ARCN1, ARHGAP9, ARHGEF26, ARMS2, ARSG, ATF6B, ATP6V1C2, ATP6V1G2, ATXN1, ATXN1L, ATXN2, ATXN7, ATXN7L2, B4GALNT2, BAG6, BAK1, BAMBI, BCAS2, BCAS3, BCL2L12, BRAP, BRMS1, BTG4, BTNL2, C11orf58, C2, C2CD2L, C2CD4D, C3orf49, C6orf47, CCDC121, CCDC92, CCHCR1, CDK11A, CDSN, CELSR2, CFB, CFL1, CGB1, CGB2, CHAC1, CIBAR1, CLIC1, CORO1C, COXFA4L2, CPLANE2, CPT1C, CSDE1, CSF3, CSNK2B, CTCFL, CTSH, CTSW, CUX2, CXCL12, CYB561D1, DCDC1, DCUN1D4, DDAH2, DDIT3, DDX39B, DENND2C, DHODH, DHX36, DLL4, DMBT1, DOT1L, DPAGT1, DPP3, DTX3L, EFEMP2, EGFL8, EHBP1, EHBP1L1, EHMT2, EMB, EML6, ERBB2, ERMP1, ETS1, EXD1, FAM162A, FAM89B, FBXO46, FGF5, FKBPL, FNDC3B, GABBR1, GADL1, GCKR, GDF9, GGT7, GIGYF2, GIPR, GLI1, GMPR, GNGT2, GOSR2, GPANK1, GPN1, GPR139, GPR149, GPR153, GPSM3, GRB7, GRK6, GSDMA, GSDMB, H2AX, HDAC7, HDDC3, HES3, HINFP, HLA-B, HLA-C, HLA-DRA, HLA-DRB5, HLA-G, HMBS, HMGA1, HOXC10, HOXC11, HOXC4, HOXC5, HOXC6, HOXC8, HOXC9, HSPA1A, HSPA1B, HSPA1L, HTRA1, HYOU1, IFI30, IGF2R, IKZF3, IL36A, IL36G, INHBC, INHBE, INO80, IQCN, IRF3, IST1, ITCH, IZUMO4, JSRP1, JUND, KAT5, KCNJ13, KCNK7, KCNQ1, KPNA1, LEAP2, LPA, LPIN3, LRP10, LRRC3C, LSM2, LSM3, LSM4, LST1, LTA, LTB, LTBP3, LY6G5B, LY6G5C, LY6G6C, LY6G6D, LY6G6F, MAP3K11, MAST3, MBD6, MCCD1, MDH1, MED24, METTL23, MICA, MICB, MIEN1, MNT, MOB3A, MOG, MORF4L1, MPIG6B, MRPL11, MRPL33, MRPL52, MSH5, MUC21, MUC22, MUS81, MYBPHL, MYT1, NCOA6, NCR3, NEU1, NFKBIL1, NLRX1, NOTCH4, NPAS4, NPBWR2, NUDT3, NUP54, OAZ1, ORMDL3, OTX1, OVOL1, PARP9, PBX2, PCK1, PCNX3, PDLIM7, PEAK3, PELI3, PGAP3, PGPEP1, PHB1, PHETA1, PHOSPHO1, PIGU, PLCG1, PLEKHJ1, POU5F1, PPARG, PPT2, PRC1, PRDM8, PRMT1, PRMT5, PRMT8, PRPF6, PRR12, PRR7, PRRC2A, PRRG2, PRRT1, PSMA5, PSMD3, PSMD6, PSORS1C1, PSORS1C2, PSRC1, QPCTL, R3HDM2, RAI1, RASGRF1, RBM23, RCAN2, RCCD1, RELA, REM2, RHOV, RNASEH2C, RNF5, RPRML, RPS25, RRAS, RRP1B, SAPCD1, SBF2, SCAF1, SCARB2, SCYL1, SF3A2, SH2B3, SHMT2, SHROOM1, SIPA1, SIX5, SKIC2, SLC16A6, SLC19A2, SLC22A1, SLC22A2, SLC22A3, SLC25A29, SLC25A47, SLC29A2, SLC35E2B, SLC44A4, SLC47A1, SLC4A1AP, SMIM29, SNRPD2, SNX32, SORT1, SOWAHA, SOX18, SOX6, SPATA31H1, SPTBN1, SREBF1, SRSF2, STAC3, STN1, SUPT7L, SWAP70, SYPL2, TBPL1, TCEA2, TCF21, TCF7L1, TEAD4, THEM4, THEM5, THOC7, TIMM9, TIMP4, TMEM43, TMEM67, TNF, TOM1L2, TP53INP2, TRAPPC4, TREX1, TRIB1, TSBP1, TSPAN13, TSPAN9, UQCRQ, VARS1, VEGFA, VPS18, VWA7, WAC, WARS1, WDPCP, WDR25, WDR5B, WNT9B, XPC, YY1, ZBTB12, ZFP57, ZHX3, ZNF512, ZNF585B, ZNF652, ZNRD2, ZPBP2

Column: Data_Sheet_2.xlsx-Table_S15-Table_S15_Genes_shared_by_CAD_and_CKD_with_GPA_from_UK-Biobank
Caption: pleiotropic effects and are associated with both the two diseases (Solovieff et al., 2013; **Supplementary Table 1**)  Click here for additional data file
Genes (363): ABCG4, ABHD16A, ABI3, ACAD10, ACSS2, ADAMTS7, ADM, AGER, AGPAT1, AGR2, AHCY, AIF1, ALDH2, AMH, AMIGO1, AMPD1, AMZ2, ANGPTL2, ANKRD6, ANO1, AP1G1, AP3D1, AP5B1, APOB, APOM, ARHGAP9, ARHGEF26, ARMS2, ARSG, ATF6B, ATP6V1G2, ATPAF2, ATXN1L, ATXN2, ATXN7, ATXN7L2, B4GALNT2, BAG6, BCL2L12, BRAP, BRMS1, BTG4, BTNL2, C11orf58, C2, C22orf39, C2CD2L, C2CD4D, C6orf15, C6orf47, C8orf48, CCDC121, CCDC92, CCHCR1, CD4, CDC45, CDSN, CELSR2, CENATAC, CFB, CFL1, CHAC1, CIBAR1, CLIC1, COXFA4L2, CPLANE2, CPT1C, CSDE1, CSF3, CSNK2B, CTSH, CUX2, CXCL12, CYB561D1, DCTN2, DCUN1D4, DDAH2, DDIT3, DDX39B, DENND2C, DHODH, DHX36, DHX38, DLL4, DMBT1, DMPK, DOT1L, DPAGT1, DRC3, EDEM2, EGFL8, EHBP1, EHBP1L1, EHMT2, EMILIN3, EML6, ERBB2, ERG, ERMP1, ETS1, EXD1, FAM89B, FBXO46, FGF5, FKBPL, FNDC3B, FURIN, GADL1, GGT7, GIGYF2, GIP, GLI1, GMPR, GNGT2, GOSR2, GPANK1, GPN1, GPR139, GPR149, GPR61, GPSM3, GRB7, GRK6, GRM4, GSDMA, GSDMB, GSS, GUCY1A1, GUCY1B1, H2AX, HDDC3, HINFP, HLA-A, HLA-B, HLA-C, HLA-DQA2, HLA-DRA, HLA-DRB5, HMBS, HMGA1, HOATZ, HOXC10, HOXC4, HOXC5, HOXC6, HOXC8, HOXC9, HP, HPR, HSPA1A, HSPA1B, HSPA1L, HTRA1, HYOU1, IGF2BP1, IGF2R, IKZF3, IL36A, IL36G, INHBC, INHBE, INO80, IRF3, IST1, JMJD6, JSRP1, JUND, KAT5, KCNJ13, KCNK7, LAG3, LEAP2, LPA, LPIN3, LRP10, LRRC3C, LRRC66, LSM2, LSM3, LSM4, LST1, LTA, LTB, LTBP3, LY6G5B, LY6G5C, LY6G6C, LY6G6D, LY6G6F, MAN2A2, MAP3K11, MAPKAPK5, MBD6, MCCD1, MDH1, MED24, METTL15, METTL16, METTL23, MFSD11, MICA, MICB, MIEN1, MMP14, MMP24, MNT, MOG, MORF4L1, MPIG6B, MRPL52, MSH5, MUC21, MUC22, MUCL3, MUS81, MYBPHL, MYT1, NCOA6, NCR3, NEU1, NFIX, NFKBIL1, NGFR, NLRX1, NOS3, NOTCH4, NPAS4, NPBWR2, NPL, NR4A1, NRAS, NUDT3, NUSAP1, NXPH4, ORMDL3, OTX1, OVOL1, PARP9, PBX2, PCK1, PCNX3, PGPEP1, PHB1, PHETA1, PHOSPHO1, PLCG1, PLEKHA1, PLEKHJ1, POLB, POU5F1, PPT2, PRC1, PRDM8, PRMT1, PRMT5, PRMT8, PROCR, PRPF6, PRR12, PRRC2A, PRRT1, PSMD3, PSMD6, PSORS1C1, PSORS1C2, PSRC1, PTMS, QPCTL, R3HDM2, RAI1, RALGPS1, RASGRF1, RBM12B, RBM23, RCCD1, RELA, REM2, RHOV, RIC1, RNASEH2C, RNF5, RPS25, RRAS, RRP1B, SAPCD1, SBF2, SCAF1, SCYL1, SF3A2, SGSM2, SH2B3, SHMT2, SIKE1, SIPA1, SIX5, SKIC2, SLC16A6, SLC19A2, SLC22A1, SLC22A2, SLC22A3, SLC25A29, SLC25A47, SLC29A2, SLC44A4, SLC47A1, SLC4A1AP, SLC7A7, SMIM29, SNRPD2, SNX32, SORT1, SOX18, SOX6, SPATA31H1, SPINT1, SRSF2, STAC3, SUPT7L, SWAP70, SYPL2, TBPL1, TCF19, TCF21, THEM4, THEM5, TIMM9, TIMP4, TMEM116, TMEM67, TNF, TOM1L2, TOMM20L, TOP1, TP53INP2, TRAPPC4, TRDN, TRIB1, TSBP1, TSPAN13, TSPAN9, TXNL4B, UBA5, UNC45A, UQCRQ, VARS1, VEGFA, VPS18, VWA7, WAC, WARS1, WDPCP, WNT9B, XPC, YY1, ZBTB12, ZFP57, ZHX3, ZNF512, ZNF652, ZNF664, ZNRD2, ZPBP2

Column: Data_Sheet_2.xlsx-Table_S16-Table_S16_Validation_the_results_in_a_latest_GWAS_from_the_UK_Biobank; fgene-11-592461.nxml--Gene
Caption: pleiotropic effects and are associated with both the two diseases (Solovieff et al., 2013; **Supplementary Table 1**)  Click here for additional data file
Genes (11): ARHGEF19, CAMK2G, CPLANE2, GOSR2, LRP10, NDST2, RBM23, RPRML, USP10, VCL, WNT9B
